Paper: PMC8379183 (part 7 of 7)
Source: Rummagene, which extracts columns of genes from supplementary tables. Genes are given as human symbols even where the study used another organism, and not in the table's order.

Column: 41467_2021_25326_MOESM9_ESM.xlsx-HDAC2_unique_peaks-Unnamed_15
Caption: the two HDAC2 antibodies, respectively, but no 3 of 4 shared peaks (Supplementary Data **6**)  Supplementary Data 6
Genes (1045): PPP1R17, GLI2, SHISA9, RPA1, PLA2R1, SYTL2, KCNIP2, CDK17, UBB, GRAMD2B, FRZB, CDHR3, ASB4, SGK3, GOLIM4, XYLB, PLCXD3, PMP2, DDIT4, WBP2, DACT1, ITGB1, DEPTOR, RAB8B, PLEKHM3, GBE1, LRP2, SIPA1L2, PYGB, GRN, NEDD4, SNTN, KHSRP, LRRC32, TMOD2, HNRNPCL1, WWTR1, SPATA13, KLF7, MYRIP, TRAF3IP2, ZFYVE1, PRR13, ADAMTS14, RRP9, RNF217, CNIH3, TGFBRAP1, LIMD1, OR9G1, ENOPH1, PRAG1, ANKRD28, COL21A1, AHR, UBE2D3, FCGR2A, ZNF622, COLGALT2, NRXN3, PRTG, OPN5, CLASP1, CDH8, CPB1, LCLAT1, SLC10A1, DCBLD2, MME, PGPEP1L, GPD1L, SNX10, OSBP, SVIL, HINT1, ACP6, AGPAT4, ZNF703, GPAT4, C1orf21, ZFP36L1, MAMDC2, BTBD1, EFCAB5, FAM228A, PSMG4, TLX3, TJP1, NR1I2, CACHD1, SYNE2, TMEM161B, ACYP2, LDHAL6B, KIT, TMEM131, DTNBP1, LPP, HRNR, KRT37, PTEN, SRRM1, TNFAIP3, RCAN2, HMBOX1, ATOH1, DCAF4L2, HMGCR, ASH2L, ELL, BPTF, PRUNE2, SCN1A, KLHL38, SMIM20, CHSY3, BIRC3, VXN, TMEM170B, CRLF3, NT5E, RGS20, YIPF6, FBXO32, SLC2A8, CALCRL, SH3RF2, ADRA1B, CPPED1, CGGBP1, QDPR, TSN, TANC1, NEMP2, PDZRN3, PCNX3, ZNF518B, MYB, XPO4, TEX44, KRCC1, SH3GLB1, PDGFC, C1orf198, ZFAT, UBASH3B, RNF43, RAD23B, PRPF40A, ICA1L, KCNH7, TAF1B, MFSD11, TRIB1, LRATD2, SNTB1, TEK, SCN7A, MAD2L1, TMPRSS11E, NAT16, PKN2, PINX1, ADRB2, UBE2H, DCLK1, GALNT13, ANKRD30BL, IYD, MDGA1, CECR2, GPHN, NEK9, LHX9, ADSL, ARMC9, DENND2A, FBXO11, MED13L, DUSP10, N4BP3, DAG1, COL25A1, CTNNB1, NRIP1, CENPX, RGS4, CDCA7, FABP5, DCT, CLCA1, PPP1R9A, AKAP9, ESRRG, MOK, ENAH, LEKR1, SPOPL, CDYL, CDK5R1, MARCHF3, URI1, CACNA1E, IMMP2L, FADS3, HDAC9, SUSD5, PFDN4, EMC2, MGST2, CLXN, BCL2A1, RIMS2, PRORP, EXOC2, PPP4R2, ARL5A, ZFAND6, CLINT1, SOX2, OR10V1, TTC39C, SCARB2, STAT4, TLE4, SPTLC2, A2M, RP1, TMEM229B, SHROOM1, TSC22D1, RNF182, ICE1, CCN3, COL2A1, MCFD2, TOB1, GLS, KLLN, NMBR, ITGAM, SYNE1, OVCH1, MOGAT1, BEND3, LSM14A, EPS15, PDE11A, DAAM1, EXOC6, PXMP4, CCDC61, FSD1L, ATP2B4, CUEDC1, ST7, RAPGEF2, CYRIB, LARP4B, TMEM178A, PTTG1IP, TEX2, CKS1B, SCG2, CA8, ARRB1, THEM4, SCCPDH, IGSF5, LONRF2, CDH11, GBF1, ATG4B, OXR1, COL14A1, MZT1, MAP2, JAML, PI15, NRP1, SUGCT, PTDSS1, TEX48, ASIP, NSMCE2, CENPA, PROX1, C10orf90, ENKUR, COX14, RHOU, PAPPA2, LZTS1, TRAK2, NCAM1, SNX18, MACF1, MSANTD4, TNXB, TRPS1, FHIP1A, PPM1B, CRISPLD1, H4C8, ABCA1, FRS2, CCDC190, PTHLH, TET2, MYLIP, MLH1, VIT, PLEKHA2, IFI16, RFTN1, PRRC2B, NXT1, LYPLAL1, ASAP2, FAM3C, TYR, XKR9, MFHAS1, B3GALT1, ENPP1, LSM3, PPARGC1A, CD36, KDM3A, FAT2, STMND1, ZMIZ2, CABLES1, KCNS1, RBM15, SOSTDC1, MRPL13, ADAM28, UGP2, SACK1C, DUXB, ARSJ, IL7R, RXRG, OPTC, DERL3, SETD2, RFX8, MGME1, ITGA1, NTMT2, ARK2C, ROBO1, NPAS2, SLITRK1, ZNF609, SSH2, RNF112, SPRED2, DPY19L4, MXD1, TUBB4B, ANXA3, PHAF1, SLC39A8, FNDC3B, LINGO2, PEX2, ZC3H11B, TLE1, OSBPL3, MXD4, CPS1, PRMT1, STT3B, PID1, TNFRSF1A, RBMS1, PHKB, CIMIP1, EPHA3, SMYD3, BSPRY, DNAJA4, CLASP2, OSR1, CD28, GTPBP1, CTHRC1, POU5F1B, LRRFIP2, ZFAND5, TRIQK, PYGL, PEX26, MREG, TMEM67, SEMA6D, PAM, MRPL22, ABCB5, LAMTOR4, SLC43A3, CFAP144, FST, ADGRD1, SPATS2L, LNP1, RAD51B, LIMS1, TBC1D30, UGT2B10, RALY, E2F7, ZNF706, SLC38A9, HAS2, GALNT2, LRRN3, FRMD5, KCNC1, NEFL, CCDC12, MELTF, CIT, SERTAD2, AOC1, XRCC5, PABPN1, NCOA1, PIP4P1, LYST, P2RX7, PDP1, NKAIN3, PRP4K, EDNRB, MAPK1, PSMB2, TMEM17, C12orf76, NECAB1, MPND, NYAP2, SMCO3, PAG1, EGLN3, HSD17B3, SP110, NRSN1, KCNJ2, CALM2, DLGAP1, CXCL1, TMEM94, KHDRBS3, FYB1, LOC400499, TBL2, INSIG1, CWC22, CTNNA3, TMEM171, CNTF, OC90, PCDHGC5, GALNT7, PLXNA2, VGLL4, KLHL29, GADL1, TRAK1, RRM1, TRHR, ID4, THSD4, RCAN1, ALKBH3, CAMK1G, COMMD1, SLC2A2, TEAD1, TYRP1, PRG4, RRAS, ADHFE1, THOC1, TMCC2, SDCBP, CFAP20DC, AASDH, FAM78B, STARD10, RBM33, SLC35G2, GYPC, SLC25A28, SEC63, DAPK1, SESN3, BMF, RHOJ, SLC22A23, MOB1B, PCSK2, NREP, WWP1, TTL, CCDC43, CHAF1B, ERC2, GDAP2, THSD7B, SLC2A11, PUM2, PADI2, ZNF280B, YWHAB, IL37, DEPDC1B, ADCY8, SPEF2, FDFT1, RAB5B, DNAJB1, MFSD6, MRPS28, RGMB, TRAPPC6A, QTMAN, ARHGAP42, FTCDNL1, SLC25A13, VGLL3, PSEN2, TMX2, DPP4, ATP8B4, NENF, TRMT11, GRIK2, SNRNP48, CYB561, LHFPL2, RAB3GAP2, MYO10, GREM2, RASGEF1C, ZBTB10, NCKAP5L, HAAO, TMEM178B, AFG2A, SLC1A4, IRF4, FAM133B, SH3YL1, LSMEM1, EOMES, ADSS2, KRR1, NAB2, MYF6, CADPS, EBF1, TCF7L1, SAMHD1, MYPN, GKN1, LRRCC1, CLIP4, NEDD9, TIAM2, KAT5, TANK, CDV3, CDK6, C21orf91, SLC4A3, LRP2BP, CUBN, NRP2, LARS2, LRRC4C, CSNK1A1, THBS1, TNFRSF19, SLCO5A1, SORBS1, ROCK1, FAM91A1, FBXO7, MMP16, FGF12, SATB1, SLC4A7, FARS2, SPMIP3, CNST, ATP6V0A4, GAS2L3, HYAL1, TBX15, MS4A2, RAB2A, CD200, SLC6A15, CFLAR, SPATA31D1, HNRNPL, MIER1, LGALS3, MXI1, TRNP1, PRDM14, PRKCE, ZNF608, ZNF517, SLC4A4, GDAP1, MTX2, CFAP251, SACK1B, TLK1, MAP4, MYL11, ULK4, SIK2, RBMS3, UNC13C, TMEM87B, C6orf118, DHDH, RAMP1, ANKFN1, TUG1, CARD18, GPR52, DCLRE1C, APLP2, ANGPT1, INSC, TBC1D1, ADTRP, YWHAQ, OR6Q1, RSU1, SMAD3, ETS1, SPTBN1, CNGB3, RAD54L2, RBM6, ALDH1A1, GAB2, FAF1, ATXN1, NAT8, GRM3, TPD52, SEMA3A, KANK1, IGFBP7, HMCN1, GPR31, ADGRL2, NFE2L1, SLC25A12, SLC31A1, ARMC1, IQGAP2, BMPR1B, KCNA5, ZNF462, RTP4, ITPR1, CADM2, HTR1B, RC3H1, ABTB2, ATXN7L1, HEY1, GCA, UXS1, SMIM13, UGT2B7, SLC30A10, GPR22, TRIM55, VLDLR, TLNRD1, TMX4, YOD1, PARP8, FMN1, RGS18, SEMA3E, TRPM3, ERVFRD-1, GJA1, PAIP2B, TCF7L2, TMC1, SLC16A7, PELI1, RAB3B, FGD3, NRN1, ITPKB, P2RY1, P3H2, PPP1R21, NSMAF, TRIM2, TEX14, HPS1, POLR1A, SEMA3C, TMED10, AHCYL2, PGM2L1, TMEM60, APH1B, CEP295NL, EPB41L5, SOX6, SEPTIN4, OR7A5, ANKRD46, CD244, MPG, RAPGEF6, SHQ1, SLC7A11, SDHAF3, HAPSTR1, SKIC8, ATP2C1, GNAI2, HRH2, NFATC2, DIRAS3, FAM124B, PICALM, ITGA4, ZNF704, ANXA1, MITF, EIF2AK1, RFPL4B, FAM13A, MORC3, ZNF385B, LAMB1, TTLL4, TPST1, SNX13, GPATCH2, KIF3C, SORCS1, RB1CC1, RTKN2, STEAP4, MSRB2, ETV1, CCDC73, GRB14, TSC22D2, DACH1, FIGN, LAMB4, TAC1, RALB, FBXO15, LPAR6, CAMK4, ERCC6L2, KCNN2, CSGALNACT1, PARD6B, PPP1R3C, GCSH, MSI2, HTR7, RHOQ, CYB5R2, CNKSR3, CDH2, GCNT2, PTCHD4, PRRC2A, SND1, CRB1, PARD3B, FMNL2, CAP2, ZNF326, LRRC75A, PNKP, MYOZ2, KCNS3, ATL2, SRPK2, FCER1G, FOXD1, ANXA13, CLSTN1, CRP, AKAP12, CAPZA2, AIM2, PODXL2, GABRB1, PHOX2A, SGK1, PPP2CA, AP1S3, RPL21, PLP1, MIMS1, UPP2, VAV3, LAMP3, ZAP70, UTP20, EPAS1, PEPD, ANXA5, NAV1, TMTC1, PTN, RPS6KC1, PDXP, LRIG3, WBP1L, DHRS9, CDH19, PPCDC, YTHDF3, TPGS2, NTAQ1, ABCA13, SNX30, GDNF, NEDD4L, TGFBR2, FRMD4B, OXSM, UBE2L3, PRKD1, CTLA4, LMO1, TOM1L1, ALG10, PDE4B, GET3, RPL10L, PCMTD1, CTNND1, TMEM38B, UBAC2, NLN, TMED8, LRRC36, JARID2, KCMF1, NDUFA5, S100A10, MTERF1, DYNC2LI1, PLSCR1, DNAH14, SERPINE2, CORO1C, MBNL2, BTBD3, TNIP3, CIMIP6, PDE4D, WDPCP, TNC, MET, RASSF10, LRP12, IFNK, CD180, ARPC1B, PJVK, ACTL10, AKR1E2, APBA1, PPP1R42, CD83, CCDC148, ADAMTS17, SLC26A4, ZFPM2, CDC7, TGS1, PRICKLE2, EYA1, SPIDR, TMEM215, HEG1, FXYD5, NEUROD1, FMN2, GAS2, SLC30A1, CLDN24, KIF6, ELOC, NAMPT, LOXL2, GMPR, LMNTD1, SEL1L3, ST6GALNAC2, SASH1, KIF13A, NUP35, PPFIBP1, RGS1, HMG20B, HTR2A, EDEM3, BPHL, TNFSF18, TCTA, APPBP2, AVPR1A, GTF2H5, ILKAP, MED30, DBI, FSBP, KCTD3, HHAT, CRTAM, SLC35F5, SNAI2, SH3BP5, CC2D2A, FAP, ZNF654, GMDS, BMP6, UTP25, UAP1, ARL4C, PWWP2A, LDLRAP1, GALNT5, BPNT2, ZBTB24, RAPGEF4, SMARCA2, ISL1, ST3GAL6, VAPB, PADI4, HPS5, CHAC2, UBE4B, FAM117B, VPS26C, UBXN4, JCAD, CWH43, FBXO4, PBRM1, PTPRG, SLC25A26, AK2, NAA35, MED9, MOXD1, APBA2, IFT88, METAP2, KCNS2, TTC39B, FOXC1, ANXA2, PLEKHF2, ERP27, TMC3, BMAL1, DTNB, SPP2, SLAMF1, RAB28, TFG, FAM167B, INTU, PLCL2, LIMK1, CNR1, ABL2, FOXN2, CLDN23, HEMK2, UBE2O, DSP, CHN1, C6, CACNA1D, TRIT1, ARHGEF11, RTN4, PRKAR1A, ZBTB3, TMEM131L, VRK2, FLAD1, ASZ1, FAM76B, CCN5, NEMP1, ABHD6, MGAT4C, RARB, PPDPFL, ZNF697, GNA13, NHLRC1, SYCE1L, EVI5L, BBS5, PARVA, TMOD1, RNF125, SLC23A2, SELENOK, CDKAL1, IL16, PDSS2, GSTA3, STAM2, NSUN3, CD247, KAT2B, FAM50B, SGCE, TRIO

Column: 41467_2021_25326_MOESM9_ESM.xlsx-genes_with_only_SALL4_peaks-Protein-coding_genes_that_show_only_CUT_RUN_peaks_with_2_SALL4_antibodies_and_no_other_antibodies
Caption: the two HDAC2 antibodies, respectively, but no 3 of 4 shared peaks (Supplementary Data **6**)  Supplementary Data 6
Genes (669): SLC39A10, TMEM154, IGSF10, PTPRM, WIF1, L3MBTL4, IGSF11, CRACD, CNKSR2, SF3B5, ANKS1A, METAP1, EPHA6, GJC1, PTX3, ATP8B1, PCLO, NT5DC3, FARSB, PIK3C2A, RNF20, MAP3K9, CMTM8, IL36R, LGALS3BP, SLC24A2, LURAP1L, PIAS1, PDLIM5, GPR149, NPFFR2, SSX2IP, PTER, SLC9C2, UBE2G2, ZXDB, UBAP2, BRAF, FBXL4, SFRP2, GHR, ABI3BP, ITGA2, KCNE2, TNS4, GOSR1, NFIB, OPHN1, ANO5, ARHGEF12, TEX13D, RPE65, EPS8, DDX53, NLGN1, ATP1B1, PTPRC, CACNB4, TPBG, FILIP1L, SCAPER, HNRNPD, TEX9, GALNTL6, SHROOM3, FMR1NB, BCAR1, ETAA1, CCNG1, CHMP2B, ANTXR2, LRRIQ3, SLC16A12, NEGR1, RGS21, SPTLC3, ATG4C, FILIP1, CCDC93, PRPS1L1, FZD6, CPOX, CCN6, ITGB2, GAP43, SERINC5, HYCC2, MAGEB16, CAV2, IL7, QRFPR, MAPK14, POLR3B, BABAM1, GOLGA6L2, SLC35F1, DNAI7, CCKAR, LNPK, RWDD1, TMEM185A, LSM11, THAP12, DYNC2H1, RIOX2, KCNJ16, ST8SIA1, TULP1, ACTL6A, ATP6V0D2, CPEB3, CHIC2, PIP4K2A, SVIP, TMBIM4, SERTAD4, VSX2, CD70, SRI, CCAR1, UNC80, CFAP69, ACKR1, SYBU, SEC22A, DEFB134, MTRR, FBXO28, TASP1, SLC39A11, ATP10B, BBS2, NPAS3, KRT27, OR2S2, TM4SF1, SLMAP, ERCC8, TSEN2, GLT8D2, CABCOCO1, INO80D, DKK2, SRGAP1, MDH1, DOK1, MTUS2, THG1L, LMOD2, MCM10, NUBPL, REL, CHRNA1, CTTNBP2, LRCH1, UBXN2B, RNGTT, TMEM167B, TBR1, PTBP2, MTNR1B, HPCAL1, GAL, MSTN, RANBP17, NEK10, CPM, FERD3L, FBH1, EFNA5, IMPA1, TET1, FAM120AOS, ITSN1, NAV2, PLEKHG7, ANO3, LMBRD1, TBC1D31, COX7A2L, PPP2CB, CEPT1, GRID2, EBLN2, SUCO, RARS1, MID1, NIBAN1, SCN2A, ADCY1, PHLDA1, ALX1, DAAM2, YWHAE, KRTAP21-3, GPRIN3, PTPRJ, ACTC1, RBM17, DCC, GABRR3, STAM, NRK, PKP4, LDLRAD4, ORC4, KCNJ3, CXCR4, SH3RF1, DOP1A, PPM1A, ARRDC3, HS3ST4, CDH17, AIMP1, IL22RA2, SCRG1, TMEM108, CAAP1, SLC19A2, CSNK2A2IP, DDI1, CFAP210, SAMD4A, PECR, RHOT1, ADGRG6, CEP128, RHOBTB1, HDX, PI4K2A, CNTN1, NR6A1, SCYL2, NEB, TCF4, CYP26B1, FNBP4, ACYP1, PUM3, FAM13C, PIGA, C17orf67, ASB17, GLCCI1, SSTR4, GABRR2, TSPAN12, PTPRD, ADAMTS5, NOX5, BRINP3, FAM181B, ERG, CLPB, PRPS2, AOPEP, GNAQ, SGPL1, AGGF1, ORMDL3, CARMIL1, MBNL1, B3GNT2, PDZRN4, ELP4, USP32, MAP4K5, SLC34A2, NUP54, SLC49A4, NRG3, PAAF1, NUDCD1, UTRN, CCDC88A, GCC2, RNF19A, TMEM140, XRN1, SLC12A2, RUNX2, MEPE, AACS, CNOT6, TRIM37, MYLK4, AMPH, AGR3, ANTXR1, RAF1, UBE2E3, GALNT15, SPATA22, PGRMC2, ARL6IP6, HTRA1, AAMDC, DYRK2, HTD2, ACVR2A, ATP6V1D, TSHR, ZNF804B, USP25, PROK2, PDGFD, CEP135, ZSWIM6, KLHL32, AHRR, POP5, ELOVL5, IFI44L, CFTR, THSD7A, RALGAPA2, USP1, ZFP42, LHFPL6, OPRM1, GABRA2, MAGI1, BRIP1, CSMD3, PRRX1, C12orf42, ATPSCKMT, COL17A1, PRDM5, CDH6, PCDH7, PPP2R5E, IRX6, LRTM2, GXYLT1, RUNX1, PYGO1, DMBT1, CCNF, SLC3A1, GPATCH8, LIMCH1, RAD21, STAG2, BNIP5, MOSMO, CERT1, OR6B3, SIAH1, PRTFDC1, KIF5B, BOC, SEPTIN11, SOCS2, RNF169, PDE1A, HPS3, SLC1A3, SLC37A2, SETD9, TMEM168, RIPK2, LPIN2, EIF2S1, STK38L, DOCK5, GPAM, PHLPP1, BCL2L11, METTL13, NEK1, TENM4, IPO8, EFHB, EXO1, NCKAP5, NAA11, PIGK, TINAGL1, PIR, KLHL4, LY96, KCNU1, GRIA4, ACSL3, NANOS1, ZCCHC2, TBX22, ASPN, SLC44A1, MS4A13, PARD6G, HDDC2, CR2, LDLRAD1, SLCO4C1, SERPINE3, RPL7, LRRC55, TOMM7, UVRAG, G3BP2, FHIP2A, PAMR1, RNF150, MSL2, CSRNP3, CKMT2, ZDHHC6, FIRRM, NDUFB4, EPC2, LPXN, RASSF6, COPS2, ATF7IP, SERPINB1, ABHD12B, ATP5PF, FEM1B, SMAD2, BBS10, SEC14L1, CLDN12, SLC17A6, NEIL3, SLC38A4, SLIT2, SH2D1A, PDHA2, SPPL3, HOMER3, LGI1, NTRK2, SLC16A9, HDAC8, METAP1D, CADM1, TPX2, CPEB4, ITGB3BP, GAPVD1, SPMIP2, RAB23, SAT1, PPP1R12B, SREK1, PTPN12, CFHR4, USP48, ADAMTS16, IL17RD, HS3ST5, RNF13, PF4, DOCK4, SLC30A6, PDZD8, FOXP2, DLG2, GPR137B, APP, MYO6, FRMD6, FBXO38, CCNY, NPY2R, MTMR2, NKX2-6, DET1, CCDC7, CLNS1A, ELF1, STXBP6, NID2, GMPS, FAM163A, H2AJ, AARS2, NTN4, IZUMO1R, BARHL2, MBOAT1, BMP5, OR6C6, STX8, C1QL3, RALYL, HECTD1, RGL1, FGD4, FAM241A, RCN2, SNX24, NFE2L3, RNLS, FGF5, CD96, FAT4, NDST4, DRAM1, RAB2B, HLCS, COLEC10, KBTBD7, ALKBH8, CLIC5, KIF2B, UBE2G1, DAOA, C1orf116, PSKH2, NUDT6, TJP2, PTGFR, GSTM5, ETV5, LEF1, ENDOD1, ZNF804A, HAPLN1, IFI44, ZNF407, WNK3, TRAF3IP3, MSC, ATP2A2, DCTN6, CD164, TRPA1, GPRC5A, C3orf70, LAMA1, NEXN, ARHGAP26, CABYR, ST6GALNAC5, MMP17, NOL7, KRTAP19-1, COP1, SCYL3, CREBRF, VPS8, KDM2A, EIF2B3, CPAP, SAV1, ERBB4, EXPH5, SYT10, TNKS, HMGXB3, ZNF536, ASCC3, HEPACAM2, PDSS1, POPDC1, CDC42SE2, SLC38A11, RPRM, SMYD2, SAXO1, IL18, TTLL11, BFSP1, PPM1L, IL1RAPL2, FOXQ1, RNF121, TSPAN7, ADGRF5, SLITRK2, GCNT1, DLAT, VCL, KYAT3, FAM47E, MEIS2, RSPO2, EOGT, XCR1, TCF12, CLCN3, PHACTR4, MDFIC, LRRK2, COL24A1, MANEA, MORF4L1, SLC4A10, MFN1, NGF, DNAH5, MYSM1, RAD18, PPIB, GALNT3, YAP1, C17orf75, RNF216, DCAF8L2, RAI14, SPX, SAMTOR, AFF2, RETREG1, C7orf33, MLIP, KATNBL1, ZPLD1, KCNV1, GRIN2A, DLX1, C4orf33, RASSF3, PKD2L2, MCHR1, OXGR1, ADAM29, ADORA2B, GARNL3, PPIG, PARM1, SYNPO2, ZBTB17, TSLIG3B, SPRED1, LRFN5, SORBS2, KITLG, AKAP7, OSTN, CCDC192, MATCAP2, NUDT12, CEMIP2, FAM107B, TLR1, BMP2K, TAOK3, SNX16, CAPNS2, SLC25A40, MTMR10, HNF4G, TIGD2, EN2, MCTP1, GBA3, GLRA3, ASXL2, PRSS16, KCNK15, HIVEP1, SP4, LHX8, ACOT12, IAPP, C19orf12, NSUN7, CHST14, LHPP, GPR161, ARAP2, COL10A1, PIWIL4, ADAMTSL3

Column: 41467_2021_25326_MOESM9_ESM.xlsx-genes_with_only_HDAC2_peaks-Protein-coding_genes_that_show_only_CUT_RUN_peaks_with_2_HDAC2_antibodies_and_no_other_antibodies
Caption: the two HDAC2 antibodies, respectively, but no 3 of 4 shared peaks (Supplementary Data **6**)  Supplementary Data 6
Genes (273): ANKFN1, DLGAP1, GPR31, PWWP2A, PSEN2, PADI2, ADRB2, IQGAP2, TOB1, NT5E, PRRC2A, C21orf91, TRAK1, SMIM13, PRMT1, FXYD5, PDXP, TBC1D30, BMAL1, ACTL10, KLF7, BPHL, INSIG1, LAMTOR4, SESN3, COX14, ARPC1B, CDHR3, CCDC61, LIMK1, NAV1, PLEKHA2, METAP2, CWH43, RALB, GYPC, ASAP2, TMX2, SLC25A12, PPCDC, SHQ1, RASGEF1C, SPMIP3, CC2D2A, PTTG1IP, OR10V1, IGFBP7, PTDSS1, FSBP, KIF6, TBC1D1, CRTAM, TTC39C, OR6Q1, TSC22D2, PDSS2, TMEM170B, NPAS2, LSMEM1, ETS1, EBF1, UBE4B, CABLES1, PEX2, FARS2, RRAS, PEX26, NXT1, SLC23A2, TRAPPC6A, BIRC3, HPS1, CSNK1A1, GJA1, MXD4, SNX30, GNAI2, NAB2, CAMK1G, CCDC43, PARD6B, ANXA13, PABPN1, PYGB, PODXL2, ERC2, SNX18, YWHAB, ZNF706, LRP2, JAML, ENPP1, HRH2, SPTLC2, SLC43A3, FAM91A1, SHISA9, EPAS1, SEL1L3, PKN2, PHKB, ITPKB, RNF112, GALNT7, ANKRD30BL, VXN, MXD1, H4C8, SLC2A11, PCNX3, TRIO, ABTB2, DUXB, PIP4P1, SMARCA2, HMBOX1, TMEM229B, PSMG4, ADSL, ZNF518B, CDV3, FADS3, ADAMTS14, THSD4, FGD3, GRN, PRRC2B, NEK9, YOD1, TPGS2, GPR52, HNRNPCL1, SSH2, RBM15, HEG1, NFE2L1, GCSH, ZBTB3, NAT16, NEMP1, RRP9, ITPR1, IFNK, GLI2, COL2A1, SLC31A1, CTNND1, CLCA1, LNP1, A2M, RTN4, VLDLR, N4BP3, PRR13, MFSD11, IGSF5, KIF3C, ZFAT, UBE2O, LSM3, ZNF703, WBP1L, SPOPL, LRRC36, MGME1, BMF, DBI, CLSTN1, ASIP, ADGRD1, SP110, APH1B, TRNP1, TBL2, ARHGEF11, MED13L, FAM167B, SETD2, ZNF517, LDLRAP1, LZTS1, ZNF609, KCNS1, SYNE2, ZNF622, PLCXD3, RAB8B, MAMDC2, PEPD, TMPRSS11E, TLE4, TPST1, TSN, IL7R, IFT88, NEFL, RBM6, SELENOK, AHCYL2, DHDH, LCLAT1, DERL3, C12orf76, EIF2AK1, SLC7A11, FCER1G, CENPA, TTLL4, UBE2H, FAT2, LGALS3, UBE2L3, YIPF6, MELTF, PCDHGC5, RAB5B, GNA13, NRN1, TEX48, NCKAP5L, DPY19L4, MIER1, GBF1, RAPGEF6, MPG, POLR1A, KHSRP, CFAP144, TMEM94, MSANTD4, KDM3A, PLP1, STARD10, KAT5, TEX44, RAMP1, TNFRSF1A, INSC, SERTAD2, SRRM1, HEY1, MSI2, PAPPA2, SEPTIN4, PPP2CA, FLAD1, KCNC1, ICA1L, DNAJB1, TUBB4B, KCNIP2, MLH1, PICALM, PRORP, HMG20B, MCFD2, SMAD3, HYAL1, GPAT4, EVI5L, RTKN2, CYB5R2, PROX1, PMP2, ZMIZ2, THEM4, UBXN4, DDIT4, WBP2, ID4, CRLF3, FOXD1, WDPCP
